Gene lists read by software from the paper's tables and supplementary files (Rummagene). Names were converted to human gene symbols, whatever the organism studied; row order is not kept.

Genes (29): ADNP, AHNAK, CTTN, DNAJC7, EIF5, EPS15L1, FLNA, HSP90AB1, HSPA13, HSPA8, ITCH, JMJD1C, MRE11, NOP58, NUMA1, PARP1, SAP30BP, SART1, SCML2, SLC3A2, STEEP1, STIP1, TOX4, TPR, TRIM28, TXNL1, UBE2O, YEATS2, ZBTB33
Column: OMCL2016-5829063.nxml--Gene_ID
Caption: BirA∗-Txnip pull-down that were identified in at least 2 of 3 independent BioID trials (**Table 1**)  List of proteins identified by BirA∗-TxnipCTTNFLNASLC3A2HSP90AB1HSPA1A/1BHSPA13DNAJC7HSPA8STIP1JMJD1CTOX4YEATS2MRE11APARP1EPS15L1NUMA1TPRITCHUBE2OTXNL1AHNAKNOP58SART1ADNPSAP30BPSCML2TRIM28ZBTB33EIF5CXorf56

Paper: PMC4942636
